Paper: PMC4971567
Source: Rummagene, which extracts columns of genes from supplementary tables. Genes are given as human symbols even where the study used another organism, and not in the table's order.

Column: srep31029-s2.xls-S2_ICR142_results-Gene
Caption: Supplementary Dataset 1
Genes (546): ABCA10, ABCC11, ABHD16A, ABL1, ABR, ACTRT2, ADAM15, ADAMTSL1, ADARB1, ADGRG4, ADORA2B, ADPRH, AGAP6, AGR3, AIF1, AIM2, AKAP12, AKAP7, ALPK1, ALPK2, AMBN, ANKRD27, ANKRD34A, ANKRD35, ANKZF1, ANLN, AP3S1, APOBEC2, APOD, ARGFX, ARHGEF5, ARHGEF9, ART5, ASB15, ASTN2, ATAD5, ATF7IP2, ATG4C, ATL2, ATM, ATP10B, ATP8A2, ATR, ATXN3L, ATXN7L3, BAGE4, BARD1, BCL2L11, BCLAF1, BEST3, BMAL2, BNIP5, BOD1, BPIFB4, BRCA2, BRD2, BRIP1, BTBD16, BTNL2, BTNL9, C1orf105, C1orf141, C4orf17, C5orf52, CA12, CACHD1, CACNA1D, CACNA1F, CALHM2, CAMTA1, CARD6, CARF, CAT, CBX7, CCDC22, CCDC63, CCDC66, CCNL2, CCR5, CD109, CD200R1L, CD226, CD36, CD55, CDADC1, CDCP2, CDHR2, CDRT15, CEACAM1, CEBPZ, CELA2A, CEMIP, CEP63, CFAP52, CFAP53, CFAP69, CFAP77, CFTR, CHEK2, CHIT1, CHMP4C, CHRNB3, CIB1, CIT, CLCNKB, CLHC1, CMYA5, CNBD1, CNPY3, CNST, CNTD1, CNTNAP2, CNTNAP3, COBL, COL10A1, COL14A1, COL27A1, COL4A6, COL6A2, CORIN, CR2, CRB1, CTDP1, CUBN, CUL4B, CWH43, CXXC1, CYP4B1, CYP7B1, DCD, DCTN1, DDX18, DDX60L, DEFB126, DEFB132, DENND2B, DHDH, DHX57, DHX8, DIPK1B, DLK2, DMD, DMRT1, DNAAF5, DNAH7, DNAH8, DNAJC28, DNMT1, DOCK10, DPY19L1, DSG4, DTL, DUOX2, DUXA, DYNAP, DYNC1LI1, DZIP3, ECEL1, EFCAB13, EFCAB3, EIF2AK3, EIF5B, ELOVL4, EME1, ENDOD1, ENOSF1, ENTHD1, EOLA1, EPB41L4A, EPC1, EPDR1, EPHX2, EPSTI1, ERAP1, ERCC3, ERI1, ESPN, ESRRA, EVA1A, EXTL1, FAM151A, FAM221A, FANCA, FANCD2, FANCE, FANCM, FAP, FASTKD3, FCRL3, FGF5, FLG, FLG2, FLT1, FMO2, FOLR1, FOXO3, FRG1, FRG2B, FTMT, GABBR1, GAL3ST2, GALNT7, GARIN3, GATD1, GBP4, GCC1, GEMIN5, GFM2, GLT6D1, GMEB2, GNPTAB, GOLIM4, GPA33, GPATCH4, GPR179, GPRC6A, GPRIN1, GPRIN2, GRIPAP1, GRM7, GSDME, GSTO1, GTSF1, GZMA, HAX1, HLA-A, HLA-DPB1, IFIT2, IFNA17, IFNK, IFT140, IFT74, IGDCC4, IGSF3, IGSF8, IL16, IL25, INTS2, IPO4, IPO9, IRS1, ISLR2, ITGA3, ITGA9, ITSN1, JMJD1C, KALRN, KCNMB2, KDM5B, KIAA0319, KIAA1586, KIF12, KIF20B, KLHDC4, KLHL24, KMT2C, KRT36, KRTAP1-3, L1TD1, LACTB2, LAD1, LALBA, LAMB4, LAPTM4B, LCE4A, LEF1, LGR4, LNP1, LRMDA, LRRIQ3, LSG1, MAGI2, MAMDC2, MAN2A1, MAN2B1, MAN2C1, MAP3K13, MARK2, MATR3, MAU2, MCAT, MCM10, MDC1, MDH2, ME1, MEPCE, METTL13, METTL8, MIB1, MIEF1, MLNR, MMP1, MPHOSPH8, MPRIP, MRPL18, MRPL28, MRPL37, MRPL48, MTCL1, MTERF1, MTG2, MTMR2, MTMR6, MTMR7, MTREX, MUC13, MYH7B, MYH9, MYLK, MYO1A, N4BP1, NABP1, NCDN, NCOA5, NDUFA10, NEK2, NFASC, NFKBIZ, NFYB, NINL, NIT1, NOB1, NOX1, NPC1L1, NPL, NPVF, NR0B1, NRM, NUP205, OR13A1, OR13C2, OR13C5, OR1B1, OR2B11, OR2T2, OR2T35, OR2T4, OR2W3, OR51I2, OR52D1, OR52R1, OR5K4, ORC2, OTOA, OTUD4, OVGP1, OXA1L, OXCT2, OXSM, PABPC1, PABPC3, PAK6, PALB2, PAPOLA, PARP1, PARP14, PARP4, PASD1, PCDHA1, PCDHA3, PCDHGA3, PDE11A, PDE4DIP, PDE6A, PDZD9, PFAS, PFKP, PHIP, PHYHD1, PKD2L1, PKD2L2, PKHD1L1, PLA2R1, PLCE1, PLOD3, PLS3, PLSCR1, PLXNB1, PNLIPRP3, POLQ, POLR3A, POLR3GL, POTEH, PPEF2, PRAMEF4, PRB2, PRG4, PRKCZ, PRKRA, PRMT1, PRMT7, PRSS3, PSG3, PSG6, PSG8, PSORS1C2, PTCD3, PTDSS2, PTPRE, PXK, RABGAP1, RAD18, RAPH1, RBM33, RBM46, RBMX, RDH8, RELN, RGS22, RPH3AL, RPS15A, RPS24, RPS6KC1, RTF2, RTL9, SALL4, SAMD11, SCEL, SCN11A, SERINC2, SF3A1, SGO2, SIRPA, SKA3, SLC13A3, SLC22A16, SLC26A7, SLC39A14, SLC3A1, SLC41A3, SLC67A1, SLF1, SMIM43, SMOC2, SMPD2, SMTN, SNAPC1, SON, SORBS2, SP100, SPAG1, SPAG4, SPANXN4, SPATA21, SPATA4, SPDEF, SPG11, SPRR3, SSTR5, ST6GAL2, STAP2, SYMPK, SYNGAP1, SYNJ2, TAOK1, TARS3, TAS1R1, TAS2R60, TBC1D31, TBC1D9B, TBX20, TDRD3, TDRD6, TENM2, TET2, TEX55, TFR2, TFRC, TGIF2LX, THBS2, TIMCC, TIMD4, TMC1, TMC8, TMEM184C, TMEM50A, TMEM87B, TNFAIP8, TNFRSF8, TNPO1, TOP3B, TP53TG5, TPCN1, TPSD1, TRAF2, TRAF5, TRIM29, TRMT13, TRMT6, TRPA1, TSG101, TSNAXIP1, TSPAN15, TSPYL6, TUBGCP4, TYRO3, UBAC1, UBE3D, ULBP1, ULK2, USF1, USP13, USP20, USP36, USP37, USP45, USP48, USP49, VAC14, VAV3, VEGFC, VPS13B, VSIR, VWCE, WBP1L, WDR62, WDR75, WFDC8, WIPF2, WRN, WWTR1, XRCC4, YTHDC1, ZBBX, ZBTB11, ZIM2, ZMYM3, ZNF141, ZNF2, ZNF221, ZNF233, ZNF318, ZNF433, ZNF451, ZNF480, ZNF491, ZNF527, ZNF544, ZNF599, ZNF608, ZNF658, ZNF714, ZNF791, ZNG1B, ZRANB1, ZSCAN29

Column: srep31029-s2.xls-S3_Discrepant_Vars-Gene
Caption: Supplementary Dataset 1
Genes (50): ACTRT2, ADARB1, AGR3, AIM2, ALPK2, ARHGEF5, ATR, BCLAF1, BOD1, BRCA2, BTNL2, CHEK2, DPY19L1, EPDR1, FANCD2, FANCM, FOXO3, FRG2B, GPRC6A, GPRIN2, IFNA17, IGSF3, LAD1, LAPTM4B, LCE4A, LNP1, LRMDA, MAN2C1, MTMR2, MUC13, NFKBIZ, OR2T4, ORC2, OVGP1, PABPC3, PALB2, PARP4, PKD2L1, POTEH, PRKRA, PSG6, SIRPA, SKA3, SLC39A14, SPG11, TYRO3, ZNF221, ZNF233, ZNF527, ZNF714
